Paper: PMC5865886
Gene lists read by software from the paper's tables and supplementary files (Rummagene). Names were converted to human gene symbols, whatever the organism studied; row order is not kept.

Column: mmr-16-05-7527.nxml--Node
Caption: and NOP4 (DC=46, BC=40.931, CC=0.184) were the top five nodes in the PPI network (**Table I**)  Top 15 nodes identified in the topological analysis of the 15-min treatment protein-protein interaction networkDegree centralityRRP5MRT4NOP13ENP1RLP24NOP4TSR1NOP15PWP2RPA43SPB1DBP3LSG1RCL1RRP8Betweenness centralityLEU1AAH1PUS1PAB1LYS4NEP1UTP6TEC1RSM22ELP3Closeness centrality
Genes (16): RCL1, ELP3, PDCD11, PABPC1, EMG1, UTP6, POLR1F, PWP2, LSG1, TSR1, RRP8, RSL24D1, CD5, MRTO4, RBM28, PUS1
